Source: Rummagene, which extracts columns of genes from supplementary tables. Genes are given as human symbols even where the study used another organism, and not in the table's order.

Genes (6): MSH5, CLIC1, PRB3, C6orf47, GPANK1, BAG6
Column: sensors-25-02967.nxml-Table_5-Node

Paper: PMC12115301
